Source: Rummagene, which extracts columns of genes from supplementary tables. Genes are given as human symbols even where the study used another organism, and not in the table's order.

Genes (16): BRD2, PSEN2, HNRNPU, CLPTM1L, ITGB6, DLL3, LFNG, RAPGEF3, BCL2L12, MLH1, MFNG, NEDD4L, MAML1, PRKDC, NIPAL1, NOTCH1
Column: 41598_2019_Article_46137.nxml--Gene_Name
Caption: that the variation occurs in genes involved in cancer, viral infection or immune responses, **1**  Summary of Top Candidate Genes with Rare, Likely Deleterious Variants Linked to NPC Identified in the Taiwan NPC Family Whole Exome Sequencing StudyGenes/Variants Prioritized Based on Literature ReviewBCL2L12BRD2CLPTM1LDLL3HNRNPUITGB6MLH1NEDD4LNIPAL1NOTCH1PRKDCRAPGEF3Additional Genes/Variants Prioritized Based on IPA Pathway AnalysisLFNGMAML1MFNGPSEN2

Paper: PMC6617453
